Source: Rummagene, which extracts columns of genes from supplementary tables. Genes are given as human symbols even where the study used another organism, and not in the table's order.

Genes (8): C2, C9, C5, C6, C7, C12orf57, C4A, C3
Column: ol5c01266_si_001.pdf-41-Atom

Genes (7): C5, C3, C2, C6, C7, C9, C4A
Column: ol5c01266_si_001.pdf-44-Atom

Paper: PMC12070464
